Paper: PMC10969331
Source: Rummagene, which extracts columns of genes from supplementary tables. Genes are given as human symbols even where the study used another organism, and not in the table's order.

Column: cancers-16-01234.nxml-Table_1-Components
Genes (6): VEGFA TLR9 CCL4 STING1 TLR3 IL15
